Source: Rummagene, which extracts columns of genes from supplementary tables. Genes are given as human symbols even where the study used another organism, and not in the table's order.

Genes (72): IL22RA1, CCL25, HGF, TNFSF10, TSLP, CDCP1, STAMBP, TNFSF11, CCL20, IL5, IL2, CD6, CCL2, IL20RA, VEGFA, DNER, FGF5, IL6, CXCL11, MMP10, NTF3, CD40LG, CX3CL1, IL4, GDNF, CST5, CCL28, CCL13, IL10RB, IL2RB, SIRT2, SULT1A1, CD274, IL18, IL10, CXCL10, FGF23, TNFRSF11B, CCL8, FLT3LG, CXCL1, FGF21, CCL4, S100A12, CCL7, IL7, OSM, IL17C, CCL19, ARTN, ADA, CXCL9, FGF19, IL13, IL12B, KITLG, TNFRSF9, TNFSF14, LIF, CCL11, AXIN1, NRTN, CASP8, CXCL5, CCL23, TNFSF12, CXCL6, IL17A, CD5, TNF, LIFR, SLAMF1
Column: 12672_2025_3370_MOESM2_ESM.xlsx-Supplementary_Table_1-Unnamed_2

Genes (14): FUT2, HLA-C, IL6R, TRPS1, GCKR, APOH, ATXN2, ARID1A, LTA, SERPINA1, CD40, TERT, FLT3, SLC39A8
Column: 12672_2025_3370_MOESM2_ESM.xlsx-Supplementary_Table_3-Unnamed_7

Paper: PMC12331559
